Gene lists read by software from the paper's tables and supplementary files (Rummagene). Names were converted to human gene symbols, whatever the organism studied; row order is not kept.

Genes (13): GCK, TCF7L2, BLK, ABCC8, CLEC16A, MTNR1B, ZFAND3, G6PC2, ARAP1, ADRA2A, CAMK1D, CTSH, KCNJ11
Column: v1.xml-Table_2-TargetGene_GWASlocus

Paper: PMC4593392
